Paper: PMC9313491 (part 2 of 2)
Gene lists read by software from the paper's tables and supplementary files (Rummagene). Names were converted to human gene symbols, whatever the organism studied; row order is not kept.

Column: ADVS-9-2201436-s004.xlsx-Astrocytes-Unnamed_1
Caption: under triculture conditions relative to monoculture (annotated by red box in Figure 5c, Table **S4**)  Supporting Table 3  Click here for additional data file
Genes (1941): ZC3HAV1, WSB1, PLAU, CISD3, TSPAN6, ARHGAP24, ANXA3, MEX3B, TPST1, RAB3D, LRIG1, DGCR6L, CD93, TMEM187, SMAD6, KLHL4, DKK1, PLA2R1, IFNGR2, RIOX2, ACOT11, SERPINE1, GAB2, ZNF827, PCF11, PARP12, KANK3, MAP3K6, APOL1, POLR3C, MEGF6, ETNK2, HIPK3, GPR155, TECPR1, FAM114A2, KBTBD11, TNS3, EYA3, B4GALT7, TNFRSF10D, CYP27A1, CLDND2, NPC2, MYADM, NDUFAF2, SMIM20, JAK1, INAFM1, SAA1, DCAKD, BMP4, KRT19, DOCK6, MT1X, SCN1A, PDCD1LG2, PLEKHG4, PLXND1, ROR1, SAA2, SELENBP1, CTBS, DOCK9, CRYBG1, COPS4, GBP2, SLC4A11, HDAC6, ARAP1, SLC19A1, NMRAL1, MYL12A, CSTF3, PIGS, ARL6IP6, CAT, PCDHB12, SNAI1, CHST14, PHLDB1, USHBP1, CNTNAP3, EVC2, PHETA2, ZNF609, ITPKC, SH3PXD2A, MYLK2, FOCAD, SERPINB1, HTR2B, POMT2, APC2, DUSP23, QDPR, DNAJC11, MAP3K7CL, ZBTB47, CXCL1, SKIL, EPHX4, BST1, PACS1, SRPX, MOV10L1, AACS, GPAT3, ATF6, TPPP3, TEK, ERC2, GBP3, CDH1, FOSB, COQ2, STARD8, ANKRD18B, COA6, SLITRK4, DIS3L, RRAGA, CLDN14, C1orf54, TEAD2, SNX10, CCS, LRRC3, ADPRH, EDN1, AGPAT2, NCSTN, RELL1, SLC25A37, RNF212, NFE2L3, SLC11A1, SPIDR, CEP290, FIG4, NECAB2, SERINC2, KDSR, ABLIM1, POLR1F, RCN3, LST1, FKBP5, HACD4, CEP170B, PRSS3, PLBD2, FRMD3, TCN2, TMEM123, CRYL1, NRXN3, NEDD9, IFI44L, ABCB6, ODAD2, THBD, HOXA3, HADH, SEMA4B, CCDC88B, RAB34, SFR1, SUN2, SIGMAR1, SAMD5, ICA1, GPR17, KRABD1, NTSR1, RUNDC3B, LXN, CAPG, FAR2, RBCK1, SCARF1, RIN2, PTGS2, TRIM22, FERMT3, NFKB1, BGN, NOTCH2, THAP2, KRT15, PPP1R13L, BOK, CGNL1, IL33R, KLF6, AGTRAP, ARHGEF10, OTOGL, VMP1, MT3, TINAGL1, PDLIM2, KIF9, HOXA4, SH2D3C, PERP, CENPB, PRUNE2, ERMP1, SPAAR, ITGAV, KIAA1549, SEMA3F, BMX, RAC2, SIPA1L3, TMEM54, FLRT2, VEPH1, SDSL, TGFBR2, PLA2G4A, SH2B3, ADK, NIPAL2, PLAT, NIPAL1, COL18A1, CBR1, IFTAP, PTPRJ, SH3BP5, TNFRSF1A, GALNT1, POLR1E, TSC22D4, AAMDC, HOXD3, N4BP3, RHOB, SLC75A1, CEBPZOS, FABP5, RASSF3, SLC1A1, FARS2, BTN3A3, TNS1, KLF10, FOSL1, NUDT17, MYEOV, RAB1B, ABI1, FAM174B, GMDS, NAGA, PTPN22, C1GALT1, KCTD15, PMP2, TOX, FAM20C, KLF9, CABCOCO1, RIPOR1, TMEM260, TLR6, PRR5L, ATPAF1, EFNA5, STAT3, SEMA3D, TMEM256, SLC35F2, LTF, ARHGEF6, GBE1, MICOS13, CEP126, FLT1, GFAP, HOXA11, DKK3, ATG4A, ART4, RNF103, PIGP, NOTCH4, COL5A1, NEK6, CLEC14A, TBC1D2B, PRORP, TM4SF18, TM6SF1, RNASE1, ZFYVE21, ACSL4, CTIF, TPRG1L, XKRX, DEPP1, HHIP, ZFP69, ACADVL, ZXDB, INHBA, PRSS36, SUSD6, HTR1D, ST3GAL1, MRPL40, FOXC2, PIGT, POLR3GL, MRPL33, IGFBP6, LRFN4, SGK1, SKAP2, TRAM2, MYO1D, PSMD10, SMOC1, SERTAD4, ZEB1, NBDY, TESMIN, NRG1, ACAA2, TBC1D9, LIMS2, DNASE1L1, KIF27, MZT2A, TMEM91, MCL1, AADAC, THSD4, ATP13A2, FAM110D, BBOX1, THBS1, PHEX, FLNB, GIMAP8, NTN4, TMEM217, UBE2D4, TMEM88, SPATA20, EGFL7, PSRC1, BMAL2, EHD2, BST2, ENPP1, SLC45A3, ITPR1, BABAM2, MMP14, TICAM1, ACTR1B, SHE, MFNG, UACA, GNPNAT1, TIE1, TNFAIP1, ACBD4, LMBR1L, ACSS2, FAM124A, SCRIB, GATM, P3H3, WBP1, SCN1B, KCNK6, SLFN11, ARHGAP21, ELL2, RHOBTB1, PLEKHM1, LOX, EFEMP2, GNB4, PBX2, NRARP, TNS2, TUBA1C, CRLS1, SYNPO, HGSNAT, CSPG5, KCNS3, TMEM204, CPSF1, FGF16, TBX18, IGFBP7, TFCP2, SLC39A4, QSOX1, ADIRF, SYNGR2, B4GALNT3, PRRG1, NMI, TRIM34, REC8, BCAR3, PCDH8, WDFY3, PECAM1, TNIK, PEX6, HES5, SOCS3, NLRC5, BLMH, GBGT1, MAGEH1, C11orf71, C1RL, GDPD2, NCOR2, SIGIRR, IQSEC2, PAPSS2, HYI, SLC9A7, ERF, DDX60, KCNC4, ATRAID, TGFBR3, GBX2, AHR, SULT1B1, CASTOR1, SLC8B1, STX11, BET1L, WDFY4, DRC12, LPCAT4, MRO, STXBP2, RNF144B, S100A13, PCDHGA8, GIMAP7, ANGPTL4, SMARCD2, ERLIN2, EIF2D, PLSCR3, SNRPA, DNAJB4, TMEM171, ST6GAL1, CHST1, CEP41, RASGRP3, HAUS7, ARHGEF17, TP53I11, NMRK1, CHMP4A, TRPV4, GCNT1, P2RY2, NOS3, TSHZ3, CCRL2, PGGHG, NR4A1, PRTFDC1, PPP1R10, CSF2RB, WIPF1, COL4A1, DAB2, PAAF1, FAAP100, BNC1, LATS2, PRKAG2, IFI27L2, HCFC1R1, C11orf91, TMEM14B, COL13A1, FHOD1, USP18, ZNF185, GEMIN8, C11orf52, APOL2, PLAC9, LYPLAL1, ATP2B4, AEBP1, NEIL2, DNAJC1, GAS6, RAB3B, INKA1, JOSD2, SP110, AMBRA1, TMLHE, NQO2, TMCC1, THOC7, MMRN1, JAG2, IFI44, MLLT10, LHFPL4, PTBP3, TMEM44, PRICKLE3, PEMT, USP12, EMC2, MRPS21, LY6G5C, SMCO4, PLEKHF1, SLC29A3, ATP9A, IMPDH1, BMPR2, MYO1E, VPS54, PTPN18, GRK4, RAB43, ARRDC2, DHRS9, TSTD1, SNX5, PRXL2B, STING1, SLC25A28, LIME1, NAGS, SSH3, CCDC85A, HOXA7, ANAPC5, SLC25A43, SLC10A7, BCAT2, TLL1, PRKCE, LOXL2, SLC37A1, BCL6, ARID5A, PIK3CG, SSBP4, TNFRSF10C, ITGB3, TSNARE1, IFI16, TMSB15B, YBEY, POMT1, RAPGEF3, PTGFRN, TAF10, RABGGTA, PIP4K2A, DUSP22, LIPG, GNPTG, GXYLT1, GLB1, GABBR2, GPX7, ANO6, PPP1R3B, COMMD3, COPS8, ENG, LETM2, PCBD2, HS3ST1, TXNIP, PRKCH, RGCC, TNFSF4, DUT, EXOSC1, PPP1R16B, MICAL2, LRBA, RHPN2, TRPV2, DNPH1, PRKAR1B, FARSB, CEBPD, CHRNE, MYO1B, TMEM233, ZNF552, SLC38A5, TMEM132A, COL4A6, ANXA6, MEDAG, KLF13, HRH1, MTLN, TRIM47, APOC1, CD55, TACC2, MIMS2, PRKX, TNFRSF1B, EXOC6B, MYL5, CCDC9B, CPT1A, COMMD7, COL5A2, PGF, STAB1, MTMR11, SIRT3, ECSCR, PDE7B, ALDH1A2, HECW2, DHRS4L2, HHEX, VWCE, SCN3A, COX7A1, TRIM59, L3HYPDH, PLEKHF2, BLVRB, TAMALIN, LEFTY2, ANK3, SHB, PTPRF, CLEC11A, SPRYD3, HOXD8, BBS2, SLC47A1, NADSYN1, P3H4, TMEM164, DDX60L, ETS1, CETP, TAGLN, ABHD15, ITGA6, DDHD1, CCDC159, EEF2K, MYORG, TST, ASAP2, GLMP, SP140L, POFUT1, SH3RF3, FAM124B, RGS11, ECH1, GYG1, PSPC1, VPS51, MIPOL1, NAPRT, GLYCTK, SLC10A3, KLHL5, RILP, MCTP1, HES2, PDCD11, SBNO2, PLK3, CTSF, TNFRSF21, STEAP1B, CLCN4, SLC20A2, MFSD2A, HEXD, PLSCR4, FRMD4B, PTRH1, ZDHHC1, CDYL2, NUMBL, SLC44A2, TRPM4, PDE4B, CD2AP, FCHSD2, SMIM19, LRMDA, MAFK, TRIM7, LTBP4, SOX18, ANPEP, FAM43A, LIMD2, ZC3H3, CDH5, SLC2A4RG, PAQR3, A4GALT, COG7, DOCK7, ERG28, PCBD1, CFAP68, MGARP, PDE8A, UBA3, RNF213, RAB11FIP5, LDLR, SH3D19, SERPINB6, SLC29A4, MRPL24, ADAT2, S1PR1, C2orf76, NEK3, MMP28, POLB, FOXP1, ZNF544, RGS10, ZDHHC12, RCCD1, ACVRL1, METTL5, LYRM7, NMT2, SACK1G, IFI27, DYSF, GPAT2, IFITM2, FES, SLC25A20, TANGO6, VPS13D, SULF1, UHRF2, STAT5A, PCGF5, TFEB, OAS1, MICB, CPNE8, PTGIR, HRCT1, MLXIP, PTP4A3, UBE2G2, CMSS1, MYCT1, NDRG2, ESM1, ADRB2, DYNLT5, ADA, VPS52, CTDSPL, CALCRL, CD9, C6orf62, NUDT18, FLNC, CLIC3, ANAPC2, MIDN, DENND5A, GLB1L, NAV2, CASP4, LAMP3, TLR4, THNSL1, KDR, TRAF3IP2, CCL14, PDGFD, CARD19, EVA1C, JUP, SHANK3, PARP4, ARHGEF28, NRIP3, TNFRSF14, ARSL, BTG2, FABP4, SYNM, NOC3L, SLC43A2, DIPK1C, PMEPA1, PTPRM, ARHGAP10, CZIB, PHTF1, SHISA5, SWI5, CCN1, ANKEF1, GPR137B, VARS2, C1QL1, PIEZO1, EFEMP1, TFEC, MFAP2, RP2, ZDHHC8, TACSTD2, ST6GALNAC3, IL4R, ARSA, MSH3, STAT6, GFOD1, OASL, CFAP263, VAMP8, IFT57, IL17RA, GSDMD, THEM4, SPATA18, TNFRSF6B, ATP6V1E2, HELZ2, BNC2, ARHGEF15, ENGASE, KLHDC9, PDLIM5, L3MBTL3, DGKE, ESAM, CCDC188, HSPA12B, MGP, BMI1, OPN3, FAM241A, HOXD9, MRPL16, LGALS1, MTSS1, ANKRD34B, C19orf33, ID3, ENO3, RFTN1, PIK3R1, CMTM8, DGLUCY, DNAJC4, SEC14L2, TMEM156, RASIP1, DGKH, HDAC5, RHOD, VPS35L, TUSC3, RELN, GSDMC, MYOF, CABIN1, DLG5, LDLRAD4, SLC15A4, PVR, MID2, HS3ST3B1, ACADS, ANKRD1, ERG, SERPIND1, COQ8B, CHTF8, EFHD2, STYK1, CLMN, TRMT13, ZSCAN31, HSPG2, TIPE1, DHFR, VPS33B, UBQLN1, KIFAP3, COMTD1, RECK, OGFRL1, CRACR2A, STK25, COX7A2L, CCBE1, VPS25, TCTN3, HPSE, YBX3, MLLT11, PIGN, AKR1C3, GIMAP2, TEAD4, SLC38A3, CROCC, TMBIM1, PDIA5, NFKBIZ, ANXA7, TTC4, LAMB1, P4HA3, SLC12A4, TBCE, CPPED1, ANKRD6, KIF13A, ZFP36L2, GPRC5A, NDUFA3, NOTCH1, DHRS12, SAT1, ZC3H7B, MVP, PPP1R42, CARD10, SNX33, PLAAT4, PPIP5K1, FBXL5, SPA17, SEMA6B, ZSWIM6, ZMIZ1, ITSN2, TRIM69, ULBP3, LRRK1, PARVB, NELFE, HCLS1, SLN, KLHL42, ZCCHC10, WSCD1, PTGR1, ULK2, AMOTL2, ABCD1, IRF1, MIGA1, ITGA10, LEPROT, DMAC1, APOBEC3C, DNAAF10, ARHGDIB, CMIP, FKBP10, ANKRD29, MEF2A, SPR, BOLA3, FAM234A, GTF2E1, CFLAR, RGS4, ITPR3, LTBP3, PSTPIP2, TRNP1, RRAS, F11R, TBX1, KIAA0930, SHC1, PITPNM2, MTHFD2L, POLR1H, TMEM255B, TMEM98, RASSF4, MATN3, GBA1, AHNAK2, KLHDC4, HAUS4, JCAD, MGMT, MECR, ADCY3, HPCAL1, MDFIC, ELK3, GRAP, TARS2, CNOT6L, PSMG4, IL6, SNAPIN, HEG1, MYL9, SMTN, WBP1L, HNRNPA1L3, RSPO3, DNAH5, TIMMDC1, S100A9, RBMS3, FCSK, POLR3G, MMP7, SSC4D, CDC42EP1, GTF2H5, UBA7, PBLD, NPB, LSM6, MSMP, PDLIM4, NUDT2, USP53, TNFAIP3, EXT2, PALMD, FCGRT, IKBKE, STON1, LAMC2, PLPP2, PLEKHO2, SNCG, MAT2B, MAPK3, CTSZ, INO80C, PDE6B, IGFBP4, VSIG1, NSMCE1, ARSD, MAML3, RTN4R, NUP93, MANBAL, TOR4A, PRR11, IMPA1, CCR10, TNFRSF25, MPZL3, TRDMT1, FRMD4A, GLRX, ASB9, ARB2A, PROSER2, ME1, MEX3D, HAGHL, ARHGAP18, SLC25A25, ANXA11, DPP7, PRXL2A, LY6K, BZW2, ZNF229, RPL39L, ITGB4, CPT1C, FBLN5, CAMKK2, FAM3A, ECM1, SH3TC1, MAP1LC3A, IPO11, LTBP1, PPM1M, TCEA3, LDLRAP1, KLHDC1, ZFPM2, STAT5B, AKR1E2, NRCAM, FGFRL1, SLC66A3, SYTL4, INTS11, FLT4, NUDT8, PWWP2B, FHIP2B, FAHD2B, C1QTNF6, MAOA, H6PD, HEBP2, F3, NPEPL1, PARVA, CDH13, ZNF630, GRPEL1, LRP3, POLR2L, RASGEF1A, RGS5, OSTF1, VANGL1, TAL1, HTATIP2, SYCE1L, ROBO4, ZNF436, BKGD, MT1A, FOXO3, UBAP2, SIAE, CNTNAP3B, NMD3, ADAMTSL1, PRSS23, JUNB, SIPA1, IL32, CSF1, POLD2, IER5L, ATOSB, SAMD9L, S100A16, TPRA1, TOM1, LRRC20, CFD, TMEM220, BMP6, C20orf204, DOCK2, ABCA3, SETD7, BAK1, VEGFC, HOXA5, LPXN, CRTAC1, ITGA2, CLDN11, FZD6, BCL3, VILL, STIM1, CCNA1, SIRPA, NR3C2, CLMB, CDH10, RPS6KA3, KCNAB3, MEI1, HES4, TCEAL8, MED30, BFSP1, IL13RA1, RASGRP1, MMRN2, MRPL55, ME2, SLC41A3, ATOH8, PRR13, SNX9, SLC25A24, ZFP36, HIKESHI, LRP8, PMAIP1, HAPLN3, LY96, ARFGEF3, ATP8B1, PLOD3, MAN2A1, METAP1D, ARHGAP27, AGPS, ABI3, UBE2E2, GDF6, TSPAN15, SELENOP, SAMSN1, MAST4, ARHGAP22, SNED1, CA11, ATL3, QTGAL, CNTNAP1, SOCS6, GIMAP4, ACO1, TRAPPC1, ARHGAP23, ENTPD5, NQO1, INF2, RFT1, APOL4, PARD3B, GPR143, SLC16A3, MPP4, COL8A1, ALPK3, GGACT, PDGFA, RIN3, CTXN1, C19orf81, APBB1, MAP3K20, ESD, TRIB1, CTSL, ECHDC2, HOXD1, PTGER4, FSTL3, MEF2D, PLP2, TCAF2, PLIN2, TSKU, SCRN2, TIPE3, UBA1, MT1M, FAM114A1, ELFN2, PIR, TNFSF12, ALDH18A1, CEP85, LHX6, ABL2, MAN2B2, ZNRD2, APLN, B4GALT2, HOXA9, CEP15, TRIM38, COL4A5, ARPIN, IMMP2L, ZDHHC21, ZBTB20, ANKRD28, ROBO3, MSH5, MPZL2, GPR4, RBMS2, GCN1, LDHC, GGT5, NFKBIA, FKBP11, SVIL, MOB3C, LETMD1, MLKL, TOX2, ADSS2, B3GNT8, ELL, SLC48A1, LNX1, CYYR1, MGST1, CD274, ARRDC4, MICALL2, ERLIN1, ZBED11, IGF2BP1, HEBP1, C1orf115, ICAM2, SPOCD1, SRGN, ARHGDIG, PYURF, XTBD1, CARD11, NBEAL2, GASK1B, CAV2, GAL, PLCB1, CEP68, DESI1, HDAC7, HDIP1, ZFAND1, ADGRL4, DDOST, TBC1D2, IL15RA, LAPTM5, TJP2, GPSM3, DUSP1, OCIAD2, TRIM25, TCIRG1, TM7SF3, SPESP1, MLIP, MPI, NHERF2, LTBR, GSN, VAV2, DHRS7, LRRC8C, HEMK1, GORASP1, SORBS3, NT5E, GATA6, MCTS1, CD109, STBD1, CHCHD10, LGMN, OSGIN1, VWF, ADD3, CDC42EP5, EOGT, TIMM17B, IRF9, NMU, FSTL1, RNF135, CERCAM, NABP1, SHTN1, PICK1, FLI1, ZNF366, LOXL4, PRDX6, DNPEP, OSBPL5, CADPS2, PET100, PREX2, MED16, SLC17A9, IFFO2, RAI1, RRBP1, FGD4, ST6GALNAC4, SESTD1, CD99, PIK3IP1, GNAQ, FZD4, POLD4, MMP15, COA5, XXYLT1, COPZ2, DHTKD1, ANTXR2, MET, TBC1D30, MROH1, PLXNB1, GIMAP1, LRRC32, PLAUR, LIMK2, BHLHE40, SHISA3, BCL6B, SCARA3, MKS1, SRF, ZNF83, MSANTD3, DOCK8, KLF7, ABRAXAS1, FUOM, DHRS1, EFNA1, KRCC1, FURIN, ABI3BP, SLC29A1, CTSA, SCOC, SMYD5, KIAA0040, ABHD14B, RAMP2, TBC1D16, PUDP, SP100, YDJC, TCTA, KLF11, XPNPEP3, NAV3, RNF152, LIMD1, VWA5A, HOXB8, PYCARD, IQSEC1, TZMP1, CTSO, BAG3, TAX1BP3, EMCN, GAS2L1, FXYD5, COL12A1, NDUFAF3, LMAN2L, NREP, PEX1, TMEM192, AXL, STYX, WDR70, MECOM, TFPI, SYNJ2BP, TGM2, KLHL6, ID1, IMPACT, MSRB3, ECHDC3, PKP2, PWWP3A, CARM1, IFT43, RPS6KA4, MRPS14, SYNE3, SH3BGRL2, STN1, HPDL, NPTXR, PTGS1, NIBAN2, THBS4, MAFF, EPAS1, SLC44A1, NHSL2, MICAL1, S1PR4, PLXNA2, NFIX, PACS2, RANBP17, NOD1, KRT8, ANGEL1, CFAP57, STC2, ISOC2, DAW1, FLYWCH2, NYNRIN, LOXL1, CTDSP2, CALHM5, PDGFB, GATA2, CD151, ANXA4, VAMP5, ELF4, FBXL2, SERPINB9, SNCA, GLO1, KRT7, CFI, CNRIP1, SHROOM4, TKFC, POLRMT, TXK, HLX, MSRB2, DNMBP, TTLL3, PAQR6, SOX17, PIPOX, MRPL41, MBNL2, EML3, GIMAP6, BACE2, ATF7IP2, HSPB8, TRIM3, PNPLA4, PROCR, RNPEPL1, MMP11, ZBTB16, KPTN, HS6ST3, ATF3, SUMF1, MT2A, DNAL4, SMPD1, CFH, STEAP3, CCIN, CARD6, TMEM42, B4GALT1, CMTM7, MOV10, GATA3, MT1F, SUSD5, HOXB7, STOM, CLEC1A, RGS3, GDPD5, CMTM5, ZDHHC24, CTHRC1, HMGCL, FN1, QPCT, GALNT6, KSR2, TRIP6, FLT3LG, TES, JUN, MGST2, DNAJB1, RETSAT, RUNX1T1, PLXNA4, MCMDC2, VCAM1, ABLIM3, HMOX1, NINJ1, EEF1AKMT3, SEMA6C, APOL3, PHLDA2, UQCC5, MAPKAPK3, GBP1, MTCL1, FNBP4, ITPRIPL2, NRSN2, ANGPTL2, FBRSL1, BACH2, PIGZ, FAIM, CYB5D2, HES1, DNAJC15, ZC3H4, ACKR3, MRPS33, UBTF, SLC27A5, OGFR, ULK3, B4GALT6, GMFG, H2AJ, ITGBL1, SEL1L3, MKNK1, PUS1, SCARB1, CAVIN2, STEAP1, NFATC4, PPA2, VSIG10, HMCN1, STPG1, NIPSNAP3A, ZNF469, SPSB1, AKAP7, GSTZ1, SLC25A22, GRIN3B, DLC1, PCYOX1L, ADAMTS4, PLSCR1, IMMP1L, ADGRA2, HPS1, LY75, ODF2L, NAALADL1, DERA, P2RX4, SMARCA2, NNMT, MS4A6A, DBNDD1, FBXO17, ACSL6, PRKAR2A, SLC12A7, NID1, RASA3, MPP1, FAM50B, LGALS9, FADS3, RBIS, CD74, NET1, CAD, MDFI, CLU, TMCC3, GMIP, NIT2, CDKN2A, SFXN3, SUPT3H, UBALD2, RGL2, DCLK1, MEAK7, SELENOM, RBM12B, ZNG1A, TTC32, CCN2, KDELR3, LPAR6, FOXO1, NDUFB1, SLC9B2, DPYSL3, TSPAN17, RBFA, EDIL3, FGD5, PHLDB2, GNGT2, PLCB3, DTX3L, LTBP2, EXD2, HMGA2, RARB, LDAF1, PLGRKT, HSD3B7, VAMP3, SLC43A3, HOPX, SPRING1, SOX7, CHD3, ANO10, RASD1, MGAT5, CHSY3, TARDBP, DHRS11, CST3, TMTC4, PDE3A, CCDC69, TUG1, PSORS1C1, GNPTAB, ALDH1B1, PTPRB, SRPX2, KLHL36, MARVELD1, ADTRP, XRRA1, TMEM154, SPHK1, SCX, NDN, PSME1, NOL6, GALK1, ZNF783, PLAGL1, TANC1, PEAR1, HSD17B12, C5orf24, SLC20A1, LZTR1, NEU4, PML, EPHB2, SLC16A5, VSIR, NLRP2, STK26, EIF3J, CXorf38, DNAAF9, NRP1, TRAPPC6A, EPHB6, ACER3, SMIM29, RPP25, SLC35E4, COL27A1, SGMS2, ATXN1, MGLL, MYPN, EPB41L4A, DRAM2, GLTP, GMPR, CCDC68, MANSC1, SMAGP, PKN3, COL16A1, KRT80, HIC1, EIF2AK4, XKR8, CGAS, RAB11A, TPRG1, CAPN1, RABGAP1L, NNAT, MCC, ADAMTS6, PLEKHG5, PPP2R1B, RBM7, XYLT2, NR4A2, PFAS, MMP10, PTGIS, HOXA10, CCNE1, SAP30BP, STYXL1, FOSL2, RAPGEF4, GSTA4, CCDC190, CASP10, PALM2AKAP2, SLIT2, NOX4, ATP1A2, TRAF6, TMA16, TXNDC11, OGA, ADGRG6, RTL8B, GM2A, TCIM, OAS2, MYO10, TMEM35B, MYBBP1A, MPP3, MALL, ARHGAP29, INPP5D, TMEM134, CLDN5, ST8SIA4, DPM3, LYL1, ADAMTS7, DUS1L, DDHD2, ALX1, SORBS2, CAVIN3, PODXL, NSMCE4A, MMP17, DNAJA4, FAM107A, PHACTR1, INSYN2B, VRK2, ESYT1, TBKBP1, SLC25A32, ADCY4, NEGR1, LRRC8B, IGSF23, SMARCAL1, CEMIP2, FYCO1, ABCC1, SH3BP2, NPTX2, TMEM62, ERP27, MLLT6, DENND3, GADD45B, SLC35C1, ASAP3, CMTM3, ACAD9, MIF4GD, UGCG, ROM1, SMIM30, RTCA, MTX2, PPM1F, ADNP2, MTCH1, HMOX2, MT1E, SGIP1, TTC7A, KRT18, DIPK2B, KCNMA1, RHBDF2, SREK1IP1, IER3, MYRIP, FBN1, SMAD3, PLCD3, ASMTL, GID4, KLF2, EVA1A, FAT4, ITGA3, BLOC1S1, HMGN4, EPB41L3, PARP9, ZBTB38, LRRC40, IL18BP, EFTUD2, GARRE1, ADGRG1, IRAK3, TM4SF1, PHF11, PLPP4, MEF2C, EPS15, RUSC2, CD68, SCFD2, MGAT4A, CDCA7L, TMEM150A, IGDCC3, TPM2, ECI2

Column: ADVS-9-2201436-s004.xlsx-HUVECs-Supplementary_Table_4_Genes_up-regulated_in_HUVECs_under_tri-culture_conditions_relative_to_mono-culture
Caption: under triculture conditions relative to monoculture (annotated by red box in Figure 5c, Table **S4**)  Supporting Table 3  Click here for additional data file
Genes (76): S100A9, CRMP1, APOLD1, POGZ, RGMA, NEK10, HLX, COL20A1, LRRN3, BEX1, CSPG5, CXXC4, HEY1, MT3, FAM133B, BOLA2B, FIBIN, NCAM1, SNURF, CRYAB, CTNND2, SCRG1, HES5, ATP1B2, TOX3, ZNF793, AREG, MT1X, IGDCC3, GFAP, TUBB2B, LIMCH1, IFRD1, NKAIN3, ZNF609, ARID1A, TRIM9, A2M, JAKMIP2, SALL1, C1QL1, BEND5, CCNL1, CDO1, NR4A2, SBK1, CETN2, NKX2-2, NOTCH1, NOTCH3, MEIS3, TNRC6B, DDR1, COL9A3, SAA1, S100A8, SAA2, DCX, GPRC5B, HLA-B, ARNT2, GAB1, EMSY, IGFBP5, SELENOP, POU3F2, FOSB, TNRC6A, KIF5C, COL6A2, LYNX1, BBOX1, KCND3, ROBO2, PCDHB5, PLP1

Column: ADVS-9-2201436-s004.xlsx-HUVECs-Unnamed_1
Caption: under triculture conditions relative to monoculture (annotated by red box in Figure 5c, Table **S4**)  Supporting Table 3  Click here for additional data file
Genes (77): IGDCC3, IGFBP5, ARNT2, SAA2, FIBIN, NOTCH3, MT-ND4L, APOLD1, BEX1, ROBO2, CSPG5, POGZ, FOSB, NEK10, SBK1, SALL1, MT1X, NCAM1, TNRC6A, TRIM9, TUBB2B, CTNND2, DDR1, EMSY, IFRD1, NKAIN3, CRMP1, CRYAB, ARID1A, SELENOP, DCX, HEY1, KIF5C, CDO1, COL6A2, POU3F2, GAB1, CETN2, GFAP, C1QL1, JAKMIP2, SAA1, KCND3, TNRC6B, LIMCH1, BBOX1, PCDHB5, COL20A1, PLP1, MEIS3, LRRN3, CXXC4, SCRG1, ZNF793, SNURF, HLX, RGMA, NR4A2, TOX3, AREG, ZNF609, GPRC5B, NOTCH1, FAM133B, CCNL1, HES5, COL9A3, S100A9, ATP1B2, A2M, BEND5, BOLA2B, NKX2-2, S100A8, HLA-B, LYNX1, MT3

Column: ADVS-9-2201436-s001.csv--Supplemental_Table_5_Triculture_GSC_candidate_receptors
Caption: up‐regulated in GB3‐RFP cells from triculture relative to monoculture condition (Table 1 , Table **S5**)  Supporting Table 4  Click here for additional data file
Genes (13): LRP8, FPR1, PLXNA2, LGR6, FGFR4, VIPR1, ITGA3, CELSR1, LDLR, PDGFRA, SCARB1, F3, KDR
